Source: Rummagene, which extracts columns of genes from supplementary tables. Genes are given as human symbols even where the study used another organism, and not in the table's order.

Genes (49): YIPF4, MFHAS1, POM121, NPIPB3, CC2D2B, TCEAL3, LHX5, CDH4, MMP9, RAD52, RPL32, BOD1L1, PTCHD3, CD226, OR2T6, CRACR2A, UGT2B7, SP6, UIMC1, C9orf152, KCNB1, KPTN, IFNA2, NHLRC1, CCDC88C, CPN1, NT5C3A, SLC9B1, KRABD5, S100A4, S100G, IGLON5, HSPB8, EBI3, STOML1, FCRL2, C4orf50, ANKRD11, CTSE, ERMAP, ZNF502, SHISA9, ZBTB1, VPS53, ZNF682, ARID4B, SLC26A6, GOLGA6L10, OMA1
Column: NIHMS716607-supplement-5.xlsx-list_of_diff_expressed_genes-Gene_Symbol
Caption: 231BR-EGFP cells in co-culture with E2-stimulated (E2Astro/231BR) compared to OH-stimulated astrocytes (OHAstro/231BR) (Figure 5a, **Supplementary Table 1**)

Paper: PMC4809801
